Paper: PMC12117316
Source: Rummagene, which extracts columns of genes from supplementary tables. Genes are given as human symbols even where the study used another organism, and not in the table's order.

Column: Supplementary_Data15.xlsx-Sheet1-Table_SXIV_Differentially_expressed_genes_ranked_by_the_semantic_similarity_of_gene_ontology_in_the_descending_order
Genes (395): C6orf15, PRG4, CIDEA, TPH1, KLK13, GABRA4, APOA5, KRT9, SLC13A5, FOXN1, NKD1, DES, RNASE7, HEPACAM2, CLCA4, GKN1, NHLH2, IGF2, MAGEB2, CPA2, GAD2, MPO, VIP, CYP3A7, PLIN1, SCG2, RBPJL, KCNH6, MYBPH, CDH22, BAMBI, FGG, USH1G, CGA, CA4, CACNA1A, IGF2BP1, CLCA2, THBS4, AFP, IL17C, ST8SIA3, TACR1, CLPS, DLX1, CNTN1, CALML3, INA, COX7B2, SEZ6, PADI3, GPIHBP1, TAAR1, CEL, SCN3A, PRND, DEFA6, F2, SAA1, ELAVL4, ELANE, NEURL1, DPP6, UNC80, PRODH2, ITIH1, PRSS50, HAS1, PGA5, CYP7A1, KCNK3, GTSF1, CARTPT, BRINP1, PLA2G3, IVL, APOA2, CTNND2, AHSG, HS3ST4, PTPRN, FEV, DEFB4A, CELA3B, DSG4, KCNJ8, SLC16A12, PRELP, KRT6C, CALCA, SERPINA6, KRT12, FGB, ANKRD1, TF, RIMS2, COL9A3, CADM3, KCNA4, CLDN19, DLX2, CALCR, SLC38A3, CCKBR, TBX4, DLX4, CDK5R2, KRT6A, MAGEA8, TRIML2, AZU1, SOHLH1, CALML5, ADH1A, SLC6A4, KRT4, DPPA2, SULT2A1, PTCH2, GKN2, CLDN10, LHX1, MLN, SPRR3, ASCL1, COL2A1, UGT2B11, SPDYC, SCNN1B, RLBP1, ERP27, CPN2, EVX1, UCN3, GABBR2, SOAT2, ONECUT1, OBP2B, APOC3, GLYATL2, CTRC, LEP, MAL, ADRA1B, LRP2, ZFP42, GBX2, SERPIND1, CNFN, SPINK7, ABCC8, ENDOU, GPR15LG, INSM1, CRTAC1, KCNH7, DUSP9, CTCFL, PNLIPRP2, SLC7A2, ENPP7, FGF4, DLK1, RGS13, FGL1, ORM1, NRSN1, KIF19, SHISA3, ZIC1, HEPHL1, SUN3, GRP, IL37, PLCXD3, NLRP4, PCSK2, SULT1C3, CA6, ADCY2, WNT7A, PNMA3, MEGF11, STXBP5L, IGLL1, SLC22A11, FGF19, MAGEA4, PKP1, SCGB3A1, ADCYAP1, UBE2QL1, HBQ1, GLDC, CRLF1, TRPM8, PIRT, DLX3, HAP1, CDH12, SLC39A2, CYP4F22, PAEP, PTPRO, BOC, KRT5, SERPINA5, SLURP1, MYBPHL, KRTDAP, UPK1A, GP2, DNER, SLC6A17, RASD1, SCG3, KIRREL2, CPA1, AOX1, SFTPB, PHOX2A, GALNT9, KIF5C, RPRM, UGT3A2, SLC18A1, WIF1, SCGN, TRIM71, TDRD1, WFDC5, PGBD5, TGM5, CSTA, LIN28A, POU4F1, CRYBA2, TGM3, KLK5, FABP4, RBP2, SCRG1, CAPN14, SOSTDC1, MYOC, TP63, NOTUM, PNLIP, AQP12B, SERPINA9, PAX4, SYP, CELF3, CHRNB2, UPK3A, SLC17A8, SERPINI2, IL17A, IL36RN, TGM4, CBLN1, MTTP, PRSS1, ALOX15, TGM1, PI16, PAPPA2, APOA4, APOA1, AQP2, AMER3, CELA2A, NRXN2, LMX1A, PGLYRP3, PCSK1, NEUROD2, CCL16, SCG5, KRT13, SNAP25, VCX, FAM9C, SYT4, CPE, PNLIPRP1, DPYS, HSD3B1, TMPRSS11E, CA1, ATP4B, KRT14, PLA2G1B, TMPRSS15, NEUROD1, SRRM4, SVOP, SERPINB13, NGB, MAGEC1, SH3GL2, RPE65, SPX, GRIK1, ADH7, PAK3, AGT, BEX1, DSG1, TEX19, KLK3, GBP6, RFX6, NR2E1, SLC2A2, STAC2, A2ML1, ADIPOQ, TUBA3C, MUC2, BMP5, RHCG, CELA2B, CALY, PYY, ZNF750, SBSN, PRLHR, DLL3, CDC6, MMP20, VSTM2L, GRIK3, KCNB2, APOH, TMEM63C, GPR142, GAST, PODN, REG1B, ST18, CDO1, AXIN2, OTOP3, CCL21, DEFA5, RNF182, SLC18A3, TMPRSS11A, KRT15, GNG13, GLRA2, SPRR1A, GCG, TMPRSS11D, PLA2G4E, CERS3, STMN2, ACSM2B, TTR, NGFR, SLC18A2, SV2B, PI15, HOXC12, HOXD11, CA10, ALB, ABRA, AQP12A, TEX11, KRT24, SPRR2E, AQP8, ATP4A, TFAP2B, INHA, CD300LG, ALPI, APOB, FAT2, DPEP3, C8A, RNASE2, REG3G, TCF23, CCL19, SYT5, ZIC4, ADCY1, GSTA2, NLRP7, MORC1, SERPINC1, ADRB3
